Paper: PMC6718673 (part 1 of 2)
Source: Rummagene, which extracts columns of genes from supplementary tables. Genes are given as human symbols even where the study used another organism, and not in the table's order.

Column: 41467_2019_11797_MOESM22_ESM.xlsx-DEGs_16_Hoffman_FBN-GeneSymbol
Caption: Supplementary Table 8 shows the comparisons of number of DEGs between datasets. Supplementary Data 15–**18**  Supplementary Data 18
Genes (88): SRRM4, ZNF439, MYT1L, PAK5, ANO4, XCL1, BICDL1, MLANA, NLGN4Y, TP53TG3D, SLC1A6, ARK2C, RPS4Y1, RORB, LRRC15, GDAP1L1, SCG3, SLCO6A1, BCL2A1, STMN4, ZFY, DCX, COL10A1, TUBB4A, HLA-DMA, SH2D3C, ZNF662, SLITRK2, EIF1AY, DDX3Y, NSG2, UTY, DCT, LRRC3B, HSPA6, RTP5, PCDH11Y, KIF21B, TMPRSS11A, KDM5D, HSPA12B, PDE2A, SLCO1A2, KCNK10, TYRP1, BRINP2, GNG4, SFRP2, MYRIP, ZNF578, EIF2S3B, ARL14EPL, TMPRSS11D, LAIR1, OSTCP2, BMPER, SRARP, INA, RAG2, GBP3, TIGIT, ITK, FER1L6, IL33, TP53TG3, HPCA, ZRSR2, PLBD1, HCRT, GFRA2, CYP26A1, SLC22A6, SH3GL3, SRY, NKAIN1, SLC5A12, SYT13, TMPRSS15, USP9Y, KLK5, TYR, PDYN, GSTM1, RBFOX1, ATCAY, GOLGA7B, NEUROD6, TMSB4Y

Column: 41467_2019_11797_MOESM21_ESM.xlsx-DEGs_26_Hoffman_FBN-GeneSymbol
Caption: Supplementary Data 17
Genes (28): GDF3, TP53TG3D, HSPA2, CALCRL, RNASE1, CYP26B1, HSPA6, FEZF1, PLAAT5, FOXG1, COL12A1, ZPLD1, HAPLN1, TBR1, PTH2R, HOXD11, GLP1R, SLITRK2, FGA, MPPED1, HLA-DQA2, MYC, COL21A1, FZD8, TFAP2B, TP53TG3, MAGEA2B, NGB

Column: 41467_2019_11797_MOESM6_ESM.xlsx-res22_withExpr_sig-Ensembl_ID
Caption: Supplementary Data 2
Genes (899): FLRT2, RAPGEF4, NFATC4, LRCH2, SELENBP1, PDLIM5, SLCO5A1, RRAGD, NUPR1, FAM117A, ZFP36, TSPYL5, MAK, HVCN1, NKX2-1, CBX5, WTIP, NRIP1, SNCB, DDX60, CACNG8, NTM, MAP7, CCDC125, VAV1, DNAH9, STXBP6, DMD, NCMAP, LRRC4, MYO5C, TFAP2E, TMEM63A, TGIF2, HDC, RND1, BMP6, NRAP, TRUB1, PLEC, ZNRF3, SLC4A10, RARA, SPAG17, TFAP2B, RAB33A, FGF12, EGR1, TRPC6, SCPEP1, SEL1L3, CBFA2T3, PCSK6, SLC43A3, CLEC19A, TRAPPC2, ANKFN1, ANXA11, FUCA2, PPFIA4, NFIX, ITGAX, PTGR3, PLEKHG4B, TXNDC16, ALDH6A1, HMGCR, SEMA6A, SCARF2, SLC17A6, DHRS11, RCN3, RASGRP1, FKBP10, COL9A2, MMP14, SPEF1, TEX22, FREM1, RGS9, LHFPL3, NFATC1, OTX2, HRK, THSD7A, CCL28, ZDHHC2, CROCC, TCEAL5, CNTFR, E2F7, ACOX2, SPON2, SPAG6, NFE2L3, MCAM, CIMIP5, HOGA1, CFAP221, C1QL3, FOLR1, PDE4B, SEMA6B, GJD2, IBA57, SP5, TRAM2, WFIKKN2, GABPB2, SPEF2, MAF, LGALS1, CCN4, F5, CD72, VWA3A, CD24, PALLD, MARVELD2, CMBL, CFAP52, GDPD2, FOXO6, CACNA2D1, ANOS1, CDC20B, B3GALT5, SLC11A1, CA10, BMI1, LOXL1, TEK, UBXN11, NEK8, CYP2W1, TTR, PTPRH, ZNF850, TNFRSF11B, PRDM16, DNAH7, REC8, A2ML1, TLCD2, TIPE1, PROM1, UNC93B1, CFAP263, RGS11, GRIN2A, APCDD1, MUC16, TSHZ2, PHLDB3, SYNE3, NR3C2, ANKRD9, CFAP107, VWA5B1, MAS1, SLC27A5, MAST4, DRC2, EFHD1, RAB5IF, SYNC, NUDT3, GTF2IRD2B, SCARA3, NWD2, EHD2, TRIP6, ABLIM1, E2F8, HS3ST3B1, BMP3, SUSD5, SV2B, WNT5A, PGPEP1, EVA1B, GALNT5, MYO1E, TP73, NR4A3, NAPRT, THAP2, CYP27A1, NAP1L3, ABCA8, PLEKHB1, GSN, PLCD3, AHRR, CCDC81, BTBD19, UACA, AXIN2, SPATC1L, SIRAL2, CFAP300, UNC13B, GAS7, EMP2, SHH, CLMN, RASAL3, ETV1, SYT6, LMO7, P2RX7, GPR19, PLD1, GRM8, GDA, PPP1R17, CHST7, ITPRIPL2, MMP2, CLK4, GXYLT2, RAX, RIBC1, GNA15, PALD1, EYA4, DLEC1, PRDX2, PPP1R1B, TEAD3, CCL22, MAN2B1, CD9, IDI1, PTGS1, DNAH12, TMPRSS12, RSPO1, C6orf118, PTK2B, ABCC5, CRYM, RNF138, IRAG1, DYNLT5, SUSD1, JADE2, CELSR1, AP1G2, RIBC2, ZBED8, MAPK15, IAH1, TDRD9, RAB13, LRAT, NFIC, PTGR1, C1RL, FMO1, ZBED3, PTPRN2, VSTM2L, ATP8A1, PPP1R13L, H2BC21, GPER1, NES, PLBD2, C5AR1, GRB10, ZNF439, SH3RF3, NEK5, CFAP47, H1-0, NPNT, RFX2, TSPAN9, ADGRV1, CLVS1, IKZF1, MSX2, LRP1B, ARPIN, TMEM145, ARMC3, CFAP91, PROSER3, CST9L, MMEL1, SAMD15, EFCC1, NHERF1, EVC2, ZNF460, PRKG2, VASN, ANXA6, GRAMD1B, DOCK1, VWC2L, CRACDL, ENOSF1, DIAPH2, TXNIP, SMAD7, TSPAN10, TTLL6, TSPO, RRBP1, CDH10, NHLH2, NAP1L5, ANGPTL4, PLD2, TTC33, DOCK6, DRD4, NMRAL1, MCTP1, AASDHPPT, RGS14, ETNK1, CISD1, POU3F4, SWAP70, SCML2, SUMF1, DOCK8, TNC, TNRC6B, SYT17, FBLN7, DRC10, NACC2, JAK3, SPARCL1, GRIP2, BOK, ATP10A, PGGHG, NEK11, KLF4, SLC7A8, BZW2, ZSWIM9, NNMT, HGFAC, ABCC3, CFAP54, SIAE, FNDC5, TAGLN3, DDIT4L, SLC2A10, NKAIN4, DISP3, UBE2QL1, ZFP36L2, CARMIL3, HLA-A, CCDC159, MTHFD2L, FAM81B, CA14, PLG, EVA1C, DNASE2, ZFPM2, TRIP10, SAMD3, TGFB1, CYP2S1, SSH3, SLC39A11, EBF2, KCNK6, ZNF540, NOS1, LITAF, RILPL2, LHX6, CCDC8, MYO5B, SCML1, MICU3, GNG3, CHRNB1, NKAIN2, FANK1, NUCB1, SAMSN1, ITPKB, ACTR1A, ADAMTS3, GPR50, AFF1, TMEM163, CACNG6, IPMK, TCF7L2, CLDN5, HPD, HTRA1, CFAP99, EIF1AX, GALK1, SOX13, ABTB3, SLIT2, KCND1, EEF2K, CAPS2, CDHR5, RUNX2, DDN, SIDT1, CLDN7, CYP2B6, SHISA4, SLC13A4, MOCOS, PRR7, PLEKHA4, ADSS1, ELN, CPPED1, BTN2A2, WNT8B, EPCIP, INSRR, LRRC75A, APOL4, LAMB2, SORCS2, SLFN12, DNAH5, PRND, PACSIN3, RSPH1, NAV2, SNAP25, CFAP45, KATNAL2, PCP4, GBX2, MTERF3, CORO1A, COLGALT2, MAEL, ELAVL2, ITGB4, KIF9, MILR1, ITPR1, CHRM3, ZC2HC1A, ADAMTS16, GSG1L, TRPM3, FAM78B, TFEC, HES1, CNR1, FCGRT, REST, MTMR7, ACBD7, LRRC71, CMKLR2, VWA5A, PUDP, MORN3, CCND2, BCAM, HKDC1, ZHX2, CNTLN, WNT2B, MAP3K7CL, MSRA, CYSLTR2, CPLX2, STK33, ATP1A4, CUBN, PGF, RBMS2, C16orf96, EIF3C, AKR1C2, TMSB15A, CDC42EP1, DCLK3, PLEKHA7, DIPK1C, AJAP1, SH3D19, SSC4D, TRIL, HS3ST2, PIP4P2, SLC6A16, GRIN2B, RAE1, GLB1L, SPAG1, OCLN, PEG3, TRIM47, ADAMTSL1, LRRTM3, SLC24A2, CP, CHST3, CREB3L2, LRRIQ1, IL17RD, MPPED2, GSTM4, KLF9, CREG2, BACE2, CLK1, LPP, MNS1, STON1, ITGA7, H6PD, CA4, CDH11, GRIN3B, HYDIN, PTPRR, POMK, GRM1, PRTG, ANO1, ACP3, NLRX1, PCED1B, DNPH1, VWA5B2, RNF182, CLDN3, CACHD1, PPIC, ECRG4, IL6R, RASSF9, FAH, FBXL15, RBM47, BTBD3, ABHD3, THBS2, LYPLA1, GLMP, AR, STAT6, FOXP2, MOV10L1, NPRL2, STON2, ZYG11A, GPR4, CXCR4, LGI1, TACR1, GABRG3, CTSH, IL1RAPL2, IQANK1, A2M, RCAN2, IGFBP5, AKR1C1, PDLIM2, TMEM35A, ACSS3, TTC6, SULT2B1, MSH5, TRIM56, SULF2, TCIM, AKAP5, WDR72, CD37, SERINC5, CCDC34, SMIM18, ROBO2, TEKT1, BRINP2, DIRAS2, KCNG1, PDE5A, DENND2B, ECEL1, TMPRSS9, MMP24OS, SPOCK3, ACSL4, RORA, FGFR2, ACCS, COL5A3, ZDHHC24, PRX, LHFPL2, KLF17, BTBD17, TBC1D8B, TTC34, GRIA2, RSPO3, MYLK3, SPATA21, FTH1, PCDH11X, EPHA3, TRIM36, GMNC, IGDCC3, RGS4, ADGRA1, COL27A1, CYP4F3, ZNF503, FOXO4, KIAA1671, TPBG, CFAP46, SSTR1, PRKG1, NFIA, IDUA, PLXDC2, TANC1, ADAMTS17, YAP1, DNASE1L1, AIM2, DNAJC15, LRRC8B, TMEM132E, GREM1, SEC14L6, ZCCHC12, ARL4C, ADAM8, MAP3K5, ATL3, SEPTIN1, PKHD1L1, ZBTB47, RASGRF2, FAM171B, SLC38A2, CPNE6, PKIA, PTAFR, CD70, TAFA5, CFAP44, FUT9, LDLRAD4, DRC7, ARHGAP22, JHY, EML3, VWF, B3GALNT1, SHMT1, SSTR2, TRIB1, F2, CCDC78, ZNF804A, CIMAP3, CAMK2N1, KBTBD8, CTSG, LYPD1, VAV3, MYOM3, FOXA1, SCN1A, TGM3, LDLRAD3, CLXN, PGCKA1, SHISA9, TMEM132C, EXPH5, SLFN13, PLAT, OR7G3, IFI6, HAS3, ACACB, RPS6KA2, CFAP70, SLIT3, IGFBP4, SCNN1B, OSCAR, SLC6A20, CFAP74, LPL, DNAJB9, RBM20, PDE2A, OAS3, TEX15, NSG1, C1R, ILDR2, SIPA1L3, TIMP3, CFAP77, SHISA6, FOXJ1, TSHZ1, ATP6V0B, CHCHD2, PLOD1, LRRC23, SHROOM4, SP100, MRI1, GFAP, GRAMD2B, CFAP69, CCDC170, CD300LB, EPAS1, NPHP1, ZFPM1, CRB2, HMCN1, FSD2, MGMT, ZNF391, CUTA, FREM2, ZMYND10, GRIA1, FCGBP, LTBP3, DDX60L, KREMEN1, TUSC1, FYB2, C1QL1, IGSF5, ITGA6, NWD1, DNAAF11, ITGAM, AKAP14, CGAS, SLC25A27, SFT2D2, TRMT2B, MEIS1, ZNF469, STK17B, RPP25, ZBTB7A, MAP3K19, DIPK2A, SLC26A1, FLVCR2, CNN2, CAST, PDE11A, PBXIP1, PARP14, CCN3, COBLL1, CPS1, SLC12A8, RSPH6A, NT5DC3, LRP10, SYNJ2, SH2D3A, MZT1, MZT2A, JDP2, CCZ1, ANGPTL6, MYC, ABHD10, B3GNT9, GAS2L1, PTPN3, SHISA2, IQGAP2, KPNA5, SERPINF1, KLK5, SCG5, MOXD1, KCNJ2, CEP112, IGSF21, C5, ARL6IP6, CCDC102A, DNAAF1, ATP1A2, LIAT1, COX7A2, WWC1, DMKN, RSPH3, ELFN2, FHAD1, RPL10, NOPCHAP1, TCEAL2, LYN, RIT2, ADGRE5, DNAI3, SHE, TCF7L1, LYNX1, GNG12, KANK3, ANXA4, CYP46A1, TSPAN13, GLIS3, TMEM40, SLC19A3, ZNF487, NUDT19, DDR2, PPP4R4, FOXK1, TNFRSF1A, PRR29, SYCE1L, SH3RF2, SLC34A2, AK7, PEAK1, RSPO2, CABCOCO1, NSUN7, SVEP1, ITGAL, SCN2B, CD200, KIAA1217, SALL3, NFE2, CFAP251, MSN, RIMBP2, BTNL8, RGS17, TAPBP, PLAAT3, RIMS2, PPL, TICAM1, RTN1, MINAR1, UBTD1, PLPPR1, CRYAB, SLC16A10, HTR2C, PTGFRN, DNAI7, MORN1, NKD1, KCNC2, PGPEP1L, ZNF703, GAL3ST4, DRC1, OSMR, LRRC9, TSPAN33, APOL2, EFCAB12, DGKB, EVC, RREB1, MYO3A, RTKN, PCGF5

Column: 41467_2019_11797_MOESM6_ESM.xlsx-res22_withExpr_sig-HGNC_symbol
Caption: Supplementary Data 2
Genes (900): CACNG6, TAGLN3, APOL4, ABCC5, DNAH9, TIPE1, GBX2, DDN, TSHZ1, GLMP, NHLH2, SSTR1, GTF2IRD2B, ACOX2, EVC, SLC25A27, MZT1, DMD, MEIS1, CACNA2D1, IDI1, TMPRSS12, GFAP, CFAP52, PALD1, MOV10L1, EML3, FLVCR2, EYA4, HVCN1, C16orf96, REC8, BMP6, FBXL15, SH3D19, GRIN3B, WNT5A, MYO1E, SHMT1, ZBTB7A, C5AR1, NHERF1, LRRTM3, CYP4F3, PTGR3, SLC34A2, RCAN2, MYO3A, NR3C2, MMEL1, LRRC8B, FOXJ1, CFAP91, LGI1, CD72, OAS3, KIF9, RSPH1, GALNT5, CCDC81, BMI1, LRCH2, PARP14, CHRNB1, HAS3, ADGRV1, ZCCHC12, DOCK8, CEP112, SERINC5, GLIS3, ATP8A1, PTPRH, NTM, LPP, AK7, HTRA1, NOS1, PLXDC2, IGFBP5, H2BC21, CFAP251, RUNX2, CROCC, CPPED1, DNPH1, CTSG, NNMT, EXPH5, CFAP70, CNN2, DNAH5, SLFN13, UBE2QL1, SOX13, CD300LB, PDE4B, CUTA, ITGA7, SLC6A20, WWC1, SPATC1L, CFAP47, PGPEP1, SMAD7, ZYG11A, PDE5A, NAP1L3, CAMK2N1, BZW2, CLDN3, TRIM47, GRB10, ADSS1, PTGFRN, C1QL3, PCGF5, A2M, SUSD1, CFAP221, CFAP300, CDHR5, MMP2, CFAP77, KLF4, STAT6, FAH, SNCB, DNASE2, PPP1R17, ABTB3, KIAA1217, ANGPTL6, CRYAB, GSN, TNC, PLEKHA7, MOXD1, CCDC159, SHISA6, HPD, RSPO3, CHST7, CD70, AFF1, ADAMTS16, SSH3, AR, PPP1R1B, FUT9, RTN1, THAP2, ZNF487, ZNF850, H1-0, NT5DC3, IDUA, PTPRR, ADAMTSL1, ZNF469, DOCK1, GPR19, ETV1, AJAP1, SWAP70, TGM3, NKD1, DOCK6, GAL3ST4, COL5A3, DNASE1L1, NFATC4, RARA, BCAM, WNT8B, SULF2, MAPK15, RAB13, TSPO, SHISA9, THSD7A, SCN2B, ACSS3, ROBO2, MINAR1, IGSF21, PROM1, TSPYL5, SLC24A2, RIBC2, GRM8, CARMIL3, TUSC1, RSPH3, CRB2, CFAP69, SEPTIN1, GRIA1, KCNG1, ZMYND10, NACC2, FKBP10, OR7G3, SYT6, EVA1B, STK17B, SLC2A10, CNTLN, TRIL, MAK, NFE2L3, HES1, FMO1, ZNF804A, PRDX2, CFAP107, DRC7, CHN2, RSPH6A, DNAH12, JAK3, CELSR1, FTH1, FHAD1, RBM20, SLC43A3, CFAP74, DIRAS2, NAV2, DIPK2A, SCML2, EEF2K, PRDM16, BMP3, IGDCC3, RNF182, PLD2, GPR50, POU3F4, FOXP2, NKAIN2, NUDT19, ELAVL2, NRAP, ITGAL, EFCAB12, PRTG, CBFA2T3, HMCN1, PLG, APOL2, RRAGD, NPNT, CCZ1, FNDC5, CDC42EP1, SLIT3, NFIA, ACACB, PROSER3, PTGS1, EVA1C, SSC4D, STK33, TRIP10, AHRR, DLEC1, NPRL2, MT-ND6, ARHGAP22, IL6R, LDLRAD3, FREM2, ANXA6, BTBD17, SCML1, KIAA1671, GSTM4, GRIN2A, FAM78B, TRAPPC2, SELENBP1, LRAT, CLEC19A, CA4, CMKLR2, NRIP1, PCP4, ECRG4, FLRT2, TPBG, MYOM3, HRK, CYP2B6, GAS7, TMEM163, GDA, HS3ST2, IBA57, UACA, ITPRIPL2, BTBD3, SHISA4, FAM81B, TCEAL2, MILR1, RAB33A, PEAK1, CCL28, CFAP263, RSPO1, SIRAL2, TFAP2B, SAMSN1, RPS6KA2, CLVS1, BACE2, AKAP5, NPHP1, SCARF2, TRIM36, RGS14, MAP3K7CL, LDLRAD4, TMEM132C, CPNE6, NWD1, CDH11, LHX6, TTR, CCND2, PRKG1, PPFIA4, GXYLT2, CFAP44, SORCS2, SYNE3, MUC16, NAP1L5, FYB2, PTGR1, STON1, FGF12, TMEM40, ZDHHC24, TGIF2, MMP14, TRIM56, SULT2B1, SYNC, GRIN2B, EIF3C, SEMA6B, TACR1, EGR1, CCDC125, CNTFR, SLC38A2, CDH10, MYO5B, EMP2, ZNF391, CD9, SPAG17, SNAP25, FANK1, GRM1, SH3RF2, ADAM8, KCND1, CORO1A, C1RL, SHROOM4, SYNJ2, RGS11, RND1, DDIT4L, CLK1, DRD4, MYLK3, IQGAP2, PCDH11X, DDX60, LYNX1, RGS17, BOK, A2ML1, CFAP45, EFCC1, OTX2, CDC20B, DNAJC15, DNAH7, SFT2D2, MAS1, ZNF540, PEG3, FOLR1, ILDR2, MYO5C, SLIT2, ZNF503, P2RX7, ATP10A, CCL22, SLC39A11, GMNC, TP73, UBXN11, ADGRE5, TRUB1, EIF1AX, BTN2A2, NAPRT, ZNF439, MAST4, INSRR, LRP1B, CPLX2, SPOCK3, AASDHPPT, NR4A3, H6PD, STXBP6, ECEL1, CP, LRRC71, CACHD1, CTSH, LRRC23, SPATA21, RASGRP1, MTERF3, PGF, PLAAT3, SSTR2, SPEF1, PACSIN3, CYP2S1, NOPCHAP1, SHISA2, ACBD7, ADAMTS17, CCDC8, OCLN, RIMS2, ITGB4, RGS4, EVC2, EBF2, PRND, DNAJB9, VASN, ARL6IP6, YAP1, ZFP36, ZHX2, TMEM132E, BTBD19, MOCOS, SUMF1, RREB1, DNAI7, LYN, CLDN7, CD24, ZBED3, TXNIP, LAMB2, PGPEP1L, KCNC2, ACCS, JADE2, UNC13B, FGFR2, AP1G2, TCF7L2, TAPBP, SPAG6, E2F8, GJD2, CAST, TMSB15A, WDR72, ATP1A4, TIMP3, SPARCL1, ACSL4, SCN1A, GALK1, DDR2, RORA, NUDT3, TSPAN9, TSHZ2, SHE, IRAG1, NWD2, PALLD, KCNJ2, SCPEP1, MAN2B1, MAEL, RASSF9, RNF138, ANXA4, EPAS1, RBMS2, TFAP2E, ITGAX, NMRAL1, GSG1L, KPNA5, PDE2A, DENND2B, SH2D3A, MSX2, SLC27A5, ARL4C, LOXL1, IAH1, FAM117A, PUDP, RAPGEF4, NFIX, NSG1, LYPLA1, SUSD5, SAMD15, PLOD1, ANO1, CAPS2, AXIN2, E2F7, SERPINF1, ZC2HC1A, ARPIN, VSTM2L, ABHD3, KREMEN1, TGFB1, GABPB2, GRIP2, ADGRA1, DRC2, CPS1, IKZF1, FOXO4, EHD2, ZBTB47, HGFAC, PLPPR1, PTAFR, COX7A2, TSPAN10, PGGHG, MMP24OS, SLC4A10, SYT17, IPMK, PTPN3, CHCHD2, MAP3K19, CHRM3, TMEM35A, LRP10, CYSLTR2, MORN1, TNRC6B, EPCIP, CFAP99, TTC34, ZNF460, MTMR7, SYCE1L, CD200, TEAD3, MCTP1, PRX, RTKN, ITGA6, FAM171B, ANXA11, CYP46A1, LHFPL3, MRI1, MPPED2, MSH5, FOXO6, RAX, POMK, RIT2, SLC11A1, B3GALT5, EPHA3, PIP4P2, TCIM, C1QL1, SCG5, FSD2, SP5, RIBC1, TRIP6, JDP2, MTHFD2L, ITGAM, ABCC3, LRRC75A, MCAM, PPP1R13L, ATL3, DYNLT5, SH3RF3, CMBL, TNFRSF1A, ABHD10, FBLN7, WTIP, CD37, NSUN7, DRC10, RIMBP2, DIPK1C, SIAE, OSMR, CYP27A1, NLRX1, CNR1, BTNL8, MAP7, TEK, PLEKHB1, MYC, PTK2B, ANKRD9, UNC93B1, IL17RD, ANGPTL4, ANOS1, CYP2W1, CIMAP3, DISP3, CUBN, GREM1, IQANK1, VWF, RILPL2, SLC13A4, RSPO2, PLEC, AKR1C1, ZNF703, TRIB1, ETNK1, CISD1, RPL10, PHLDB3, CHST3, ENOSF1, MORN3, DGKB, CLXN, GRAMD2B, CBX5, SV2B, KCNK6, THBS2, NFE2, SLC16A10, MSN, RRBP1, SEMA6A, TXNDC16, TLCD2, TICAM1, RAE1, UBTD1, EFHD1, PBXIP1, TCEAL5, TTC6, IGSF5, ATP6V0B, ACP3, MZT2A, IL1RAPL2, SAMD3, NEK8, HDC, GRIA2, FCGBP, KLF17, NCMAP, GNG12, CCDC34, TSPAN13, SLC7A8, CRACDL, WNT2B, PKIA, LHFPL2, PCSK6, KLK5, COLGALT2, ABLIM1, TBC1D8B, ITPKB, RAB5IF, SLCO5A1, TMEM63A, NUCB1, ZFPM2, SVEP1, TEX22, C1R, SPAG1, LIAT1, ZDHHC2, LGALS1, CCN4, RBM47, TAFA5, REST, OSCAR, HOGA1, CA10, PTPRN2, MSRA, CREB3L2, LRRC9, KLF9, SLC6A16, RGS9, SIDT1, VWA3A, DRC1, PLBD2, HLA-A, ANKFN1, TMPRSS9, VAV3, RASAL3, CFAP46, TRPM3, LITAF, SLFN12, B3GALNT1, KATNAL2, APCDD1, LTBP3, TEX15, JHY, FOXA1, WFIKKN2, BRINP2, PRKG2, CCDC78, CST9L, ITPR1, NES, TTC33, AKR1C2, ACTR1A, NKX2-1, NEK5, TANC1, GNG3, MAF, MGMT, AKAP14, RCN3, SLC19A3, B3GNT9, STON2, NKAIN4, FREM1, SIPA1L3, CFAP54, DCLK3, GAS2L1, HMGCR, TSPAN33, DNAAF1, ALDH6A1, CLDN5, CGAS, PPIC, PGCKA1, TRMT2B, PLEKHA4, GLB1L, GNA15, ELN, IGFBP4, SEC14L6, SPEF2, CXCR4, PDLIM2, RPP25, VWA5B2, NUPR1, ARMC3, ZNRF3, CA14, LMO7, COL27A1, ELFN2, CACNG8, HS3ST3B1, FOXK1, SLC26A1, DDX60L, GPR4, SEL1L3, MARVELD2, SP100, F5, ZBED8, C6orf118, KANK3, ADAMTS3, LYPD1, MNS1, RFX2, TRPC6, LRRC4, NFATC1, CIMIP5, SALL3, PPL, PCED1B, CABCOCO1, SPON2, CREG2, TRAM2, PDLIM5, DNAAF11, SLC12A8, SCNN1B, PLD1, CLMN, ZSWIM9, TMEM145, COBLL1, CCDC170, TEKT1, ABCA8, TDRD9, IFI6, COL9A2, PLAT, RASGRF2, HYDIN, LRRIQ1, KBTBD8, GABRG3, TNFRSF11B, DNAI3, PLCD3, NEK11, TFEC, VAV1, PPP4R4, HKDC1, F2, SLC17A6, TCF7L1, MICU3, DHRS11, FUCA2, VWA5B1, PRR29, SHH, CCDC102A, PDE11A, NFIC, LPL, PLEKHG4B, ZFPM1, PRR7, VWC2L, DMKN, MAP3K5, GDPD2, TTLL6, VWA5A, FCGRT, CRYM, C5, SMIM18, ATP1A2, AIM2, SCARA3, GRAMD1B, PKHD1L1, HTR2C, CLK4, ZFP36L2, DIAPH2, GPER1

Column: 41467_2019_11797_MOESM8_ESM.xlsx-data_frame_res24_sex_sig-Unnamed_0
Caption: Supplementary Data 4
Genes (185): TNRC6B, NHLH1, KCNQ3, ZFHX3, SIX6, BEX5, LHX6, PDE1A, PAPPA2, CDH1, ZNF488, EMX1, PLPPR4, HLA-C, KLHL14, CPNE4, SHISA6, KCNJ5, RBP1, INSRR, ACTN2, NEUROD2, EBF3, FAM149A, TAC1, ZNF676, ZNG1A, NOPCHAP1, FMO5, SLC6A15, MN1, CLMP, SLC17A7, TMEM179, LYPD1, DRD2, PCDHGA10, NTRK1, EBF2, TOX2, THSD4, NEUROD6, ELAVL2, NTS, LHX2, ADCYAP1, NDST4, HDC, ADAMTS9, TTC34, RASAL3, NPTX1, DRC8, TIPE3, MCC, KIT, GLI1, CREG2, RAMP1, SFRP4, FNDC5, EOMES, CER1, CDHR1, SHH, SPINK5, GPR37, SETD7, SPATC1L, SP100, NUDT19, TBX1, FGD3, MGP, MPV17L, WASHC1, HTR7, LDB2, TFAP2C, PLAAT3, CNTNAP4, PRDM16, NXPH4, JHY, TC2N, NKX2-1, SERP2, PROKR1, PRDM8, COL6A3, MAB21L1, TCF7L2, PPARGC1A, TCEAL7, PCDHB16, PTER, B3GAT1, ZNF536, SFT2D2, ISLR, SAMD3, HLA-A, VWA5B1, TFAP2A, GRIN2B, POTEF, EPB41L4A, GRIK2, OAS3, PEX5L, IRGQ, NEUROD1, GBX2, PDE7B, VAX1, CDON, VSNL1, DSEL, CXCL12, GLYCTK, GBX1, DISP3, FGF17, SLC4A10, IDUA, TMEM163, STK17B, ME1, ESRRG, SV2B, SIX3, HEY2, CHST8, CABP7, CLVS1, ARFGEF3, RNASET2, CACNG5, TRPC3, PCDHB15, SOX1, TBR1, ASPN, FTCD, NEGR1, HS3ST1, SYT17, NPPA, NRN1, LTBP1, SVIP, FOXP1, SIAH3, PNCK, SYN2, RGS4, DLG2, NPNT, RGS11, ST8SIA3, LHX8, SHISA2, BHLHE22, RIMBP2, EML6, NTN1, GRM1, C10orf90, TCEAL2, TSPO, WDR72, DCT, IGSF21, RASGRP1, KCTD16, NDST3, COMT, TCEAL5, NFKBIZ, SLC17A6, CACNA2D1, PRKG2, ANXA2R, MRI1, LRRC55

Column: 41467_2019_11797_MOESM8_ESM.xlsx-data_frame_res24_sex_sig-GeneSymbol
Caption: Supplementary Data 4
Genes (184): ELAVL2, FNDC5, SLC17A7, FAM149A, TC2N, DISP3, JHY, LHX2, HTR7, DSEL, EOMES, NDST4, NEUROD6, CACNG5, TNRC6B, EBF2, MN1, HEY2, NTRK1, TFAP2C, GRM1, PTER, PDE7B, IDUA, TBR1, PRDM16, MAB21L1, KCTD16, GRIN2B, CACNA2D1, NTS, INSRR, RASGRP1, RBP1, SERP2, GLYCTK, ASPN, COMT, ST8SIA3, ARFGEF3, DRD2, LHX8, ESRRG, SP100, SYT17, NFKBIZ, SHISA6, SHISA2, CABP7, CXCL12, EML6, CREG2, SIAH3, TMEM163, NHLH1, KLHL14, SFRP4, SFT2D2, FOXP1, NDST3, ZFHX3, EPB41L4A, LDB2, EMX1, GRIK2, PAPPA2, ZNG1A, SV2B, WDR72, ME1, RNASET2, DRC8, STK17B, FGF17, LTBP1, GBX2, NPNT, CLMP, NOPCHAP1, ANXA2R, PRDM8, KIT, GLI1, TIPE3, MGP, SETD7, GPR37, PCDHGA10, LHX6, NRN1, TOX2, NKX2-1, TSPO, PCDHB15, DLG2, LYPD1, PPARGC1A, BHLHE22, CER1, TRPC3, RGS11, FGD3, MCC, HDC, SLC17A6, MRI1, NEGR1, MPV17L, TAC1, VSNL1, HS3ST1, CDHR1, TCEAL2, PEX5L, PRKG2, ZNF676, FTCD, TCEAL7, NUDT19, ADAMTS9, SAMD3, COL6A3, CNTNAP4, PLAAT3, SIX3, IGSF21, NTN1, KCNQ3, RIMBP2, ZNF536, CDH1, BEX5, NEUROD2, RAMP1, CLVS1, HLA-C, OAS3, PDE1A, VWA5B1, KCNJ5, TBX1, VAX1, SLC6A15, NPPA, PCDHB16, GBX1, RGS4, WASHC1, SLC4A10, TFAP2A, SVIP, THSD4, SOX1, SHH, NEUROD1, IRGQ, LRRC55, EBF3, PROKR1, CPNE4, SPATC1L, PLPPR4, C10orf90, ADCYAP1, ACTN2, NXPH4, ZNF488, TCEAL5, SPINK5, ISLR, RASAL3, CHST8, POTEF, SYN2, DCT, SIX6, HLA-A, TCF7L2, TMEM179, TTC34, B3GAT1, CDON, PNCK, FMO5

Column: 41467_2019_11797_MOESM26_ESM.xlsx-DEGs_26_Hoffman_NPC-GeneSymbol
Caption: between datasets. Supplementary Data 15–18 show the DEGs in hiPSC-derived neurons and Supplementary Data 19–**22**  Supplementary Data 22
Genes (31): SCGN, SP5, FZD8, ZNF662, NXPH4, LTF, CRYM, OR8D1, TBR1, ARX, NLRP7, GPR50, MYF5, OLIG1, OR10D3, EMX1, LRRC3B, TMEM132C, PLPPR1, GABRB2, GRB14, HSPA2, DMRTA2, MYOM2, LHX2, ZNF99, LRATD1, DCN, OLIG2, FOXG1, FLRT2

Column: 41467_2019_11797_MOESM33_ESM.xlsx-19_DEPs_femaleSickTwin_vs_femal-GeneName
Caption: expressed schizophrenia-associated proteins and enriched pathways than when sexes were pooled together (Supplementary Data **29**)  Supplementary Data 29
Genes (110): KRT5, DCLK2, TOR2A, PDCD7, CERK, POLE2, FGD1, CELSR1, SMARCA4, PFN2, FOXP4, PNMA8B, TIMM17A, RNF13, HECTD4, AVL9, PARP2, LIN28A, GFM2, OSBPL5, ABTB2, ITGA3, GNG7, ST3GAL2, PPP1R17, OSBPL6, DNAAF2, NSG2, KANSL2, AKTIP, ACYP2, TEAD1, H3-3A, ERCC5, CMC4, WDR54, HEPACAM, PHF13, WDTC1, MVB12A, C12orf43, NTRK2, EMC6, AFTPH, LDLRAP1, CAMK2G, ATP1B2, ATP1A2, KNOP1, PTMA, PSAP, PAK5, TMT1A, RBKS, ERCC1, LTBP3, PMM1, EZH1, AUTS2, TAF9, CDK5RAP1, NOC3L, SLC4A4, STIM1, RNF167, NFKBIB, DNAJB6, POMT2, GM2A, SNF8, PPIC, KRT7, PPFIA2, EHMT2, KBTBD4, EED, GSTM4, AQP4, DPH6, SIRT1, NRGN, AP5S1, EGFR, CLYBL, CBX8, TBC1D19, KIF2A, ADGRA3, NEIL2, INPP5B, B3GAT3, NFKBIE, CCDC97, TRAPPC6A, SGSH, ARID4A, SCO2, COPS9, GUF1, SMARCA2, EPHA2, RAD23A, NOB1, CENPT, TLK1, SLC22A17, OS9, COL6A3, TMEM201, EPPK1

Column: 41467_2019_11797_MOESM10_ESM.xlsx-res26_withExpr_sig-Ensembl_ID
Caption: Supplementary Data 6
Genes (284): GTF2IRD2, DPPA4, IL1RAPL2, SHISA6, KCNH5, TBX1, SPECC1, TRIM71, ST8SIA4, FAM149A, PCSK6, LDB2, GREM1, SVEP1, NOVA1, DOCK10, GRM2, PID1, NPTX1, PHYHIP, CNIH2, PCDHGB7, BBOX1, NXPH1, FAM193B, LRRC55, TCF7L2, ADARB2, CPNE4, DLX5, ANKRD44, ZNF676, LHX6, CDH1, DUSP5, KCNF1, GRM4, LUZP2, LRAT, DISP3, RGS6, POU3F2, IFIT2, FOXO6, AQP4, TCEAL7, CYRIA, TENM4, FAM184A, DDC, C1QL3, DDX3Y, ZNF704, ASCL1, SLC17A7, RIMBP2, ETV1, PBX1, LGI2, OLIG2, GREB1L, NEGR1, RPS4Y1, CLMP, OMG, SLCO1C1, TRPS1, SFXN3, FRMD3, MEIS1, UNC5A, LRRN3, SOX8, PLXNA4, FOXB1, FGF13, SLA, VGLL3, NKAIN2, RIC3, PCDHB16, MOXD1, GAD2, IGSF21, FRY, PDE2A, TMEM132B, CNTN6, DCLK2, NDST4, FGD3, NRN1, SFT2D2, GOLGA6L10, LHFPL3, RALYL, UTY, CDH9, NELL1, ST8SIA5, SOX1, COL6A3, TBC1D3L, GAN, ZBED1, DCLK1, ZFP3, SPOCK2, SLC15A4, TMEM132C, CNTNAP4, PRKG2, KIT, KCNG1, SMOC1, SORCS1, ADGRA1, HEY2, CLVS1, GPR12, PACSIN1, NPIPA5, RUNX1T1, PCDH11Y, MN1, PPARGC1A, CXXC4, HPCAL1, C22orf42, C11orf96, NEUROD6, DIO3, CPNE6, HS3ST3B1, TAOK3, DCT, CLEC2D, PTCH1, GRIK2, AGAP9, TOX, PLCXD3, SPINK5, CABP7, RAB31, SLITRK2, DACT2, NEUROD2, FAM133A, DOK6, OLIG1, FGF17, PIK3R1, DLX6, IL1RAP, HECW2, ZNF257, EML6, SH3GL2, SLC6A1, PCDH10, SCGN, WDR72, ZNF536, PCDHB15, SP9, ZNF354C, SIX3, KCNH3, BEX5, BHLHE41, SPOCK3, CARMIL1, RNF182, TUBB1, SNCB, WNT7A, NLGN4Y, KCNQ3, MLIP, NPTXR, PTER, KDM5D, SLC32A1, MCC, DLL3, FSTL4, DLX2, CHGA, NTM, PPP1R16B, CHL1, USP9Y, RUNDC3A, SETD7, LHX2, SOX21, TUSC1, METRN, CDON, ZFPM2, AFF2, SCN1A, ANGPTL2, SCLT1, GASK1B, GRIA4, KCNH7, ACTN2, ST6GAL2, ISL1, GOLGA7B, SFRP4, THSD7A, CCDC88A, C2orf72, EIF1AY, SCUBE2, SHISA9, CDHR1, TAFA2, B3GAT1, MDGA2, NYNRIN, NAALAD2, CACNG5, RBFOX3, NRXN3, GSX2, MSMO1, COL22A1, SOX6, TFPI, CLGN, RAB3IP, ZNF98, PDZRN4, CTTNBP2, CDH10, NTN1, PMP2, FAM222A, PBX3, ABAT, ZNF804A, TRPC6, TMSB4Y, HECW1, BRINP2, KAT2B, NEURL1B, BEST3, NHLH2, GRIK1, PRSS12, TMEM255A, RNF180, SH3RF3, SPON1, NKX2-1, TP73, NBPF26, FGF1, SLC24A2, CNTN4, MYO5B, CCN3, EN1, GAS2L3, DLX1, FZD10, SST, OLFM3, GAD1, SV2C, LBH, SSTR2, MAFB, ZNF208, CSPG5, CBLN1, ARHGEF6, PCDHGB4, ABCA5

Column: 41467_2019_11797_MOESM10_ESM.xlsx-res26_withExpr_sig-HGNC_symbol
Caption: Supplementary Data 6
Genes (288): LRRN3, PCDHGB7, FOXB1, NKX2-1, GAN, CHGA, KCNQ3, DDC, OMG, NRN1, ARHGEF6, NEGR1, MOXD1, KCNG1, GOLGA6L10, PIK3R1, B3GAT1, SV2C, DLX2, OLIG1, TUSC1, PPP1R16B, FAM193B, SPINK5, FRMD3, USP9Y, ZNF354C, MN1, TRPS1, GAS2L3, LDB2, SIX3, TMSB4Y, CLEC2D, LRAT, CPNE6, ZNF676, SLC6A1, LHX6, ANKRD44, FAM133A, MT-ND5, SCN1A, MT-ND2, DLX5, IL1RAPL2, RGS6, EIF1AY, CHL1, SFT2D2, ADGRA1, PCDH10, NYNRIN, SPECC1, CTTNBP2, FGF17, CXXC4, CDH10, HEY2, EML6, MAFB, ZNF208, METRN, SOX6, SOX21, POU3F2, NELL1, RUNX1T1, CDHR1, DLL3, MT-ND4, TAFA2, DCT, SPON1, FGF13, RPS4Y1, MSMO1, NTN1, SCUBE2, UTY, MDGA2, ZNF257, NEUROD2, GOLGA7B, ZNF536, CNTN4, LGI2, TRIM71, PCSK6, ADARB2, EN1, LHFPL3, PHYHIP, IGSF21, GSX2, ASCL1, SLC24A2, GREM1, CLMP, PLCXD3, HECW2, SMOC1, SPOCK3, SLCO1C1, WDR72, ZBED1, PCDH11Y, RBFOX3, TCF7L2, AQP4, BEX5, KIT, BBOX1, FZD10, TCEAL7, RIC3, CABP7, PBX3, GRIA4, NOVA1, DCLK1, TENM4, NEUROD6, SLC17A7, DLX6, PRSS12, CHN2, GTF2IRD2, CDH1, GAD2, SORCS1, BRINP2, PCDHB16, CYRIA, BEST3, GRIK1, DLX1, KDM5D, SFXN3, DPPA4, FAM149A, CDH9, MYO5B, FAM222A, FAM184A, TMEM255A, ABCA5, CNTNAP4, TFPI, TMEM132C, GREB1L, CSPG5, NEURL1B, TBX1, TOX, RALYL, CDON, SHISA6, ZFP3, SPOCK2, GRM4, NPTXR, LBH, PDZRN4, KCNH5, DDX3Y, NDST4, PLXNA4, KCNF1, PBX1, SST, WNT7A, MLIP, FRY, ABAT, SP9, SCLT1, TBC1D3L, PMP2, PCDHB15, DISP3, CCDC88A, PID1, CNIH2, KCNH7, NLGN4Y, FGD3, THSD7A, OLIG2, NBPF26, VGLL3, HECW1, ZNF704, MCC, CACNG5, TAOK3, NPTX1, TUBB1, GPR12, ST6GAL2, CBLN1, COL22A1, C2orf72, C1QL3, SH3RF3, RIMBP2, SCGN, TRPC6, NPIPA5, DACT2, SOX8, LUZP2, ZNF804A, ACTN2, SLC32A1, PACSIN1, CARMIL1, GRM2, ZFPM2, NKAIN2, C11orf96, DIO3, ISL1, ST8SIA4, DOCK10, NAALAD2, SFRP4, SLITRK2, AGAP9, SHISA9, SLC15A4, ANGPTL2, SSTR2, AFF2, MEIS1, NRXN3, RNF182, GAD1, SOX1, BHLHE41, SETD7, RNF180, FGF1, DOK6, ZNF98, MT-ND6, RUNDC3A, TMEM132B, NHLH2, ST8SIA5, SH3GL2, HPCAL1, KAT2B, CLVS1, FSTL4, FOXO6, PPARGC1A, DUSP5, DCLK2, NXPH1, HS3ST3B1, PTCH1, UNC5A, CPNE4, LRRC55, ETV1, PDE2A, PRKG2, IL1RAP, PCDHGB4, CLGN, SNCB, TP73, RAB31, OLFM3, RAB3IP, CNTN6, GASK1B, C22orf42, LHX2, PTER, GRIK2, SLA, NTM, IFIT2, COL6A3, SVEP1, KCNH3

Column: 41467_2019_11797_MOESM31_ESM.xlsx-06_DEPs_SickTwin_vs_HealthyTwin-GeneName
Caption: such as CAMK2G, PPP1R17, phosphomannomutase 1, ST3GAL2, and SLC36A4 (Fig. 3d and Supplementary Data **27**)  Supplementary Data 27
Genes (59): ELL, PMM1, XIRP2, ABTB2, HECTD4, CENPT, CCDC97, RICTOR, SLC7A5, OSBPL5, NFKBIB, H1-1, RNF13, SIPA1L2, TAGLN2, CENPK, CERS4, LENG1, SIRT1, OTX2, CTSE, ADGRB2, NOB1, CALR3, SGSH, TMEM131, EPPK1, NOC3L, RMI1, LDLRAP1, GJC1, H3-3A, SLC36A4, NSG2, PPP1R17, RBKS, FBXL15, CHCHD2, KRT7, GSTM4, NCOA1, NTRK2, ST3GAL2, RING1, OTX1, KRT5, EZH1, NRGN, POP4, CRABP1, AUTS2, DSP, LMBRD2, TRIP10, CRYAB, ITGA3, RNF167, CNTNAP2, CAMK2G

Column: 41467_2019_11797_MOESM27_ESM.xlsx-res21_sex_int_HT_sig-Interaction_term_gender_type_added_in_the_statistical_model_type_ST_HT_or_control
Caption: shown in Supplementary Table 10. The statistically significant DEGs are shown in Supplementary Data **23**  Supplementary Data 23
Genes (500): DDX60, PRRT4, HECW2, FRMD3, DMD, MPPED2, KCNQ3, DNAH9, ZBED1, FAT4, AHR, RNF44, ACOT2, ADGRA1, TOX, NSUN7, CFAP45, SLC15A4, WNT8B, SLC7A8, HAGHL, PDE2A, SHISA9, UTY, SCN1A, PJA1, PDE1C, SP9, ARPIN, FGF9, CARMIL3, ACSS3, TEAD1, PCDHB5, EPHA3, PPFIA4, ADGRV1, NPIPA5, FOXO6, PLCXD3, CCBE1, DIO3, SCGN, MYO5B, DAB1, ST8SIA5, SETD7, HLCS, TSC22D3, XYLT1, TMEM132E, MAF, WDR72, SPINK5, MAST4, CDHR3, GRM4, NLGN4Y, TFAP2E, WNT7A, DDX3Y, STON1, LHX2, ZNF676, NAT9, MST1, ITGA1, UACA, WWC1, CDS1, ZFX, TMEM131L, LGI2, FLRT2, NFATC1, CYRIA, SVEP1, POU3F2, PSD, BMP3, CD200, IL1R1, NRXN3, LDLRAD3, USP9Y, COL4A5, PTPRR, GSN, FSTL4, SCARA3, B3GAT2, MLLT11, C22orf42, MED12L, TERF2IP, BCAM, C1QL3, CPS1, C6orf118, SPOCK3, DDN, PEAK1, KDM5D, RORA, SEMA4D, SLC32A1, PCDHGB4, PTER, NXPH1, TOM1L1, SLC6A20, ULK4, GAD1, KIAA1671, TPBG, GALNT12, ABCC5, RAPGEF5, RASL11B, PLAT, CNTNAP4, DRP2, RSPO1, SEC11C, TRPC6, PID1, SLIT2, CPLX2, BCS1L, SCUBE2, BTBD3, ADAMTS2, CABP7, KITLG, AR, CASP7, ACCS, NFIX, LRRTM3, MSN, HEG1, TBC1D3L, PCGF5, CELF4, FAM222A, B3GALNT1, COL9A2, H6PD, CDH10, CACHD1, EFR3B, SLFN13, RREB1, TXNIP, LUM, GSX2, DLX6, CD9, KCNG1, HES5, PHYHIPL, CFAP47, XPR1, PRND, NR4A3, ABHD2, BRINP2, VASN, ADARB2, DENND2B, NOTCH2, LAMP5, HKDC1, FLRT1, ELFN2, ADAMTS16, PRTG, PPP1R16B, RGS12, LRRC4, SLC17A7, ETV1, SP5, TSPAN18, RSPH3, NSG1, AXIN2, IGFBP5, SAMD15, INSM1, NEURL1B, ALPK1, GREB1L, SPOCK2, SMDT1, ST8SIA4, BTN2A2, RIC3, SLC24A2, LMO7, PBX1, TLE3, IQANK1, NTNG1, IQSEC2, PACSIN1, DCTN3, BGN, FREM1, PCDHA6, MDGA1, VWC2L, ENOX1, ERC1, ARHGAP22, CBLN1, SV2C, OLFM3, TEK, ATXN7L2, WNT5A, FAM124A, TSTD1, PPARA, LYNX1, GMNC, DOCK1, TBCC, ACTR1A, ATL3, GRIP2, LUZP2, DNAH7, AFF2, OLIG2, KIF26B, FHAD1, CNTLN, DLX2, NKAIN2, GPX7, EVC, STON2, LMO1, THSD7A, HYDIN, WNT2B, CKB, CLDN5, NTM, GDI1, PCDH10, CHL1, ANKRD44, AKR1C1, CHRM3, SOX1, ZNF714, KIF24, PCSK6, TSPAN33, RSPO3, TRIM47, COL22A1, FYB2, CNRIP1, FGF13, NAV2, IFITM2, PKHD1L1, MYC, MKRN1, CHGA, HMX1, HEPH, CDH9, NECAB1, ZNF354C, HMCN1, ARMC3, CRYAB, FUCA2, LRP1B, PTGR1, NDRG4, SYAP1, BRINP1, GXYLT2, GREM1, PPP1R1B, CD83, CLXN, TRPM3, SORCS1, AJAP1, IQCE, AFF3, DNAJC15, DIPK2A, TAFA2, KIAA1217, EMILIN3, SAMD5, KLF4, APCDD1, KCNH3, NPRL2, COL6A3, ZNF98, KNDC1, CHCHD2, FAM78B, DOK6, CELSR1, SSTR2, RPS4Y1, CRYM, ZNRF3, NCKAP5, DLX5, GSE1, TTC9B, GRAMD1B, CCN3, RBM20, AKT3, SOX8, C11orf96, MAPK15, SCARB1, PSD3, LDLRAD4, STOM, PTPRN2, PTGIS, SLIT3, PLEKHA7, IGFBP4, MOCOS, RNF182, CRABP1, MCTP1, STC1, PGCKA1, HES1, STMN4, TRIB2, AKR1C2, RET, SULF2, RIMS2, POU3F4, ZNF208, PROM1, PARP14, TP73, MEIS1, GDAP1L1, ARL4C, SHISA6, TBX1, SPIRE1, NKD1, HRK, GAD2, GRM8, ALMS1, GAS7, CCDC88C, CXXC4, CRB2, BMP2, TNFRSF11B, ZFP36L2, FRY, TUSC1, HECW1, TSHZ2, ZBTB18, IP6K2, RBM47, ST6GAL2, TRAM2, PDE5A, NYAP2, NYNRIN, HS3ST3B1, CCDC90B, CFAP91, JDP2, TRAPPC2, ZNF804A, CUEDC2, DAAM2, SFRP1, LHFPL3, SYT14, TRAF3, BMP6, REC8, ABLIM1, CNTN4, NKAIN4, TAGLN3, PRSS12, LCLAT1, TENM4, PLXDC2, RGS2, GNG3, CTTNBP2, TRMT2B, PGGHG, ASCL1, PDPR, BAMBI, CDH11, RPP25, CDON, SH3RF3, IGDCC3, CACNA1E, DLL3, BCL2, KLHDC7A, FTL, MYO5C, GAREM1, NEO1, FOXJ1, EIF1AY, ZFPM2, CPNE6, E2F7, GPR12, ECEL1, SAXO6, B3GALT5, ADRA2C, RSPO2, FZD8, KCNJ6, GNG12, ZNF257, TEX15, LMBR1L, MYO1B, ZNF266, EFHD1, GRK5, SPAG1, IL1RAPL2, AFF1, VAMP2, SWAP70, RAPGEF4, EML1, EMP2, NHLH2, EPHA4, COL8A2, DLX1, INA, TMEM132C, PRKG1, ETFB, TAFA5, PHYHIP, KIRREL3, HLA-B, MOXD1, TCIM, IL17RD, OLIG1, SEL1L3, C2orf72, DDIT4L, PBX3, TH, LGI1, PMP2, RIMS1, UNC5A, LRRN3, H2BC21, C1RL, RASSF9, RASSF8, PPEF1, DSCAML1, C2CD5, GRIA4, SNCB, SH3GL2, ITSN1, KCNH7, ATP10A, F5, SST, GRB10
